Gene lists read by software from the paper's tables and supplementary files (Rummagene). Names were converted to human gene symbols, whatever the organism studied; row order is not kept.

Genes (10): RELA PRKCA AKT1 STAT3 JUN EGFR TP53 GSK3B MAPK1 MYC
Column: ECAM2020-1041307.nxml--Gene_symbol
Caption: (58), AKT1 (57), RELA (56), GSK3B (54), MYC (51), PRKCA (50), and STAT3 (49) (**Table 1**)  The information of the top 10 common targets between JDNW Formula and ACLFJUNTP53EGFRMAPK1AKT1RELAGSK3BMYCPRKCASTAT3

Paper: PMC7787753
